Gene lists read by software from the paper's tables and supplementary files (Rummagene). Names were converted to human gene symbols, whatever the organism studied; row order is not kept.

Genes (7): DOT1L EVI5 EVI5L KISS1R PTBP1 PTBP2 PTBP3
Column: pone.0130347.s004.pdf-0-Human
Caption: chr 22, human KISSR1 (chr 19) and C. elegans npr-9 (chr X) (Fig 4, **S3 Table**)  Human (H. sapiens), D. melanogaster, T. castaneum and C. elegans genes orthologues of the A. gambiae GPRALS1 and GPRALS2 gene environment on chr 2R.Accession numbers, chromosome positions, symbol and initial gene positions (base pair) are given. The data was extracted using Ensembl Biomart software and confirmed using sequence similarity searches.(PDF)  Click here for additional data file

Genes (22): CMAS CTSD GAL GOLT1A GOLT1B GYS1 GYS2 KCNJ1 KCNJ10 KCNJ11 KCNJ14 KCNJ5 KCNJ8 KCNJ9 KISS1 NAPSA PPFIA1 PPFIA2 PPFIA3 PPFIA4 REN SPX
Column: pone.0130347.s005.pdf-0-Unnamed_0
Caption: A full description of gene families and names and accession numbers is given in **S4 Table**  Human (H. sapiens), D. melanogaster, T. castaneum and C. elegans gene orthologues of the A. gambiae AST-A gene environment on chr 2R.Accession numbers, chromosome position, symbols and initial gene positions (base pair) are given. The data was extracted using Ensembl Biomart software and confirmed using sequence similarity searches.(PDF)  Click here for additional data file

Paper: PMC4489612
